Paper: PMC12444822
Gene lists read by software from the paper's tables and supplementary files (Rummagene). Names were converted to human gene symbols, whatever the organism studied; row order is not kept.

Column: ALL-80-2572-s001.pdf-0-Unnamed_0
Genes (67): ADCY9 ADGRV1 ADH1C ADH7 ALOX15 ANO1 ANOS1 ARSJ AUTS2 BMAL2 CACNB4 CADM1 CCL26 CCND2 CD44 CDH26 CLMB CMYA5 CST1 CTSC CYP2S1 DENND4A DPYSL3 EDARADD ELAPOR1 ELOVL5 FBXL7 GCH1 GCLC GPR155 GPRC5A GPX2 GSN HPGD IL20RB KLHL29 LDLR LMCD1 LOXL4 LYZ MPPED2 MYO10 NCKAP5 NEDD9 NOS2 NRXN3 NTRK2 PCSK6 POLG2 POSTN PRICKLE1 PRKD1 PROSER2 PTCHD4 RASSF9 RIGI RNF19B SAMD3 SDK1 SLC5A3 SLC6A14 SLC7A1 SOX2 TFF3 TNC TP63 USP28

Column: ALL-80-2572-s001.pdf-1-NT5DC2
Genes (29): CD9 CLASP1 DLG1 DSE EYA2 FBXO32 FRAS1 FRMD4B JCHAIN KITLG LAMB3 LBH MAP3K14 NDFIP2 NHSL1 PDZD2 PGAP1 PPM1L PRR5L PTHLH SEMA5A SGMS1 SH3RF2 SNCA SPSB1 ST6GAL1 TCF7L1 VPS37B VTCN1

Column: ALL-80-2572-s001.pdf-1-SERINC5
Genes (28): ABCG1 ADARB2 ADCY9 ADH1C ADH7 ARHGAP21 ARSJ CORO1C CYP2S1 KITLG KLF4 KRT15 LDHA LRRC8A MCUB MX1 NABP1 NECTIN1 NEK6 OSMR PRR5L SERPINF1 SLC6A6 SPSB1 TENM4 TMPRSS4 TNS4 TXNDC17
